Paper: PMC11738787 (part 3 of 3)
Gene lists read by software from the paper's tables and supplementary files (Rummagene). Names were converted to human gene symbols, whatever the organism studied; row order is not kept.

Column: mmc7.xlsx-Marker_gene_list-Unnamed_2
Genes (2219): AAMDC, ABCA1, ABCB1, ABHD14B, ABHD15, ABI2, ABI3, ABLIM1, ABRAXAS1, ACAA1, ACAP1, ACAT2, ACER3, ACOT13, ACP5, ACSL3, ACSL5, ACSM3, ACSS1, ACTB, ACTG1, ACTN1, ACTN4, ACTR3, ACY3, ADA, ADAM15, ADAM19, ADAM28, ADAM8, ADAP2, ADCY6, ADD1, ADGRE2, ADGRE5, ADGRG5, ADGRG6, ADI1, ADISSP, ADNP, AEBP1, AFF1, AFF3, AFTPH, AGO2, AGPAT1, AGTRAP, AHCY, AHDC1, AHI1, AHNAK, AHR, AIF1, AIG1, AIM2, AJAP1, AKAP9, AKR1A1, AKR1C3, AKR7A2, AKT3, ALDH1A1, ALDH2, ALG2, ALOX5, ALOX5AP, AMD1, AMIGO2, ANAPC11, ANAPC16, ANGPT1, ANKRD11, ANKRD12, ANKRD26, ANKRD28, ANKRD49, ANKS3, ANP32B, ANPEP, ANTXR2, ANXA1, ANXA2, ANXA5, ANXA6, AOAH, AP1S2, AP2S1, AP3M2, AP3S1, APBB1IP, APEX1, APLP2, APOBR, APOL2, APOL3, APP, APPL1, AR, ARAP2, ARF1, ARF4, ARF5, ARFGAP2, ARFGAP3, ARGLU1, ARHGAP17, ARHGAP18, ARHGAP22, ARHGAP25, ARHGAP26, ARHGAP27, ARHGAP30, ARHGAP9, ARHGDIB, ARHGEF17, ARID1B, ARID3A, ARID4A, ARID4B, ARID5B, ARL2, ARL2BP, ARL4C, ARL6IP1, ARL6IP5, ARL6IP6, ARLN, ARMCX3, ARMH1, ARPC1B, ARPC2, ARPC3, ARPC5, ARRB2, ARRDC2, ASAP1, ASB2, ASH1L, ASIP, ASPH, ASXL1, ATF5, ATF7IP2, ATG101, ATG3, ATOSA, ATP13A2, ATP1A1, ATP1B1, ATP2A3, ATP2B1, ATP2B4, ATP2C1, ATP5F1E, ATP5MF, ATP6V0A2, ATP6V0D1, ATP6V0E1, ATP6V0E2, ATP6V1G1, ATP8B4, ATRX, ATXN7L3B, AUTS2, AVP, AXL, B2M, B3GNT2, B4GALT1, BAALC, BACH1, BAG1, BAIAP2, BASP1, BATF3, BAZ2B, BBLN, BCAP29, BCAP31, BCAS4, BCAT1, BCL11A, BCL6, BCL7A, BDH2, BDP1, BEND5, BEX2, BEX3, BEX4, BICD1, BID, BIN1, BIN2, BIVM, BLNK, BLOC1S1, BLVRB, BMI1, BMP2, BOD1L1, BPTF, BRAF, BRD1, BRD7, BRI3, BRWD1, BSDC1, BST2, BTF3, BTF3L4, BTG1, BTG2, BTLA, BUD23, BZW2, C11orf58, C12orf57, C12orf75, C19orf38, C1QTNF4, C1orf162, C1orf21, C1orf54, CA2, CABIN1, CACNA2D3, CADM1, CALCRL, CALHM2, CALM1, CALM2, CALR, CAMK1, CAMK2D, CAMLG, CANX, CAP1, CAPN15, CAPN2, CAPNS1, CARD11, CARD16, CARD19, CARD8, CARF, CARHSP1, CASP1, CASP3, CASP4, CASP6, CAST, CAT, CAVIN1, CAVIN2, CBFA2T3, CBL, CBX3, CBX4, CBX5, CBX6, CCDC126, CCDC14, CCDC186, CCDC50, CCDC57, CCDC69, CCDC88A, CCL5, CCNB1IP1, CCND1, CCND2, CCND3, CCNI, CCNL2, CCR2, CCR7, CCR9, CCS, CCSER1, CCT2, CCT4, CD109, CD163, CD164, CD1C, CD1D, CD1E, CD2, CD22, CD226, CD2AP, CD300E, CD300LB, CD302, CD320, CD33, CD34, CD38, CD4, CD40, CD44, CD47, CD48, CD52, CD53, CD59, CD63, CD69, CD7, CD74, CD79A, CD81, CD82, CD84, CD86, CD93, CD99, CDC40, CDC42, CDC42BPA, CDC42SE1, CDCA7L, CDH1, CDH23, CDK13, CDK19, CDK2AP1, CDK2AP2, CDK4, CDK6, CDKN1A, CDKN1C, CDKN2D, CDYL, CEBPA, CEBPB, CEBPD, CELF2, CENPC, CENPU, CEP135, CEP295, CEP57, CERS6, CETN2, CFAP119, CFAP36, CFAP97, CFL1, CFLAR, CGAS, CHAF1A, CHCHD10, CHCHD2, CHD1, CHD2, CHD4, CHD8, CHD9, CHLSN, CHML, CHMP5, CHRM3, CHST12, CHURC1, CIAO2A, CIAO2B, CIB1, CIB2, CIITA, CIRBP, CIRSR, CITED2, CKLF, CKS1B, CKS2, CLCN5, CLEC10A, CLEC11A, CLEC12A, CLEC2B, CLEC2D, CLEC4C, CLEC7A, CLEC9A, CLIC2, CLIC3, CLINT1, CLN8, CLNK, CLSTN3, CLTB, CLTC, CLU, CMBL, CMKLR1, CMTR2, CNN2, CNOT10, CNP, CNPY3, CNRIP1, CNTNAP2, CNTRL, COBLL1, COG6, COL26A1, COMMD3, COMMD6, COMMD7, COPE, COPRS, COPS4, COPZ1, CORO1A, CORO1C, COTL1, COX17, COX7A2, COX7C, CPA3, CPNE3, CPPED1, CPVL, CPXM1, CRBN, CREB1, CREB3L2, CREB5, CREBBP, CREBZF, CREG1, CRHBP, CRIM1, CRIP1, CRLF3, CRTAP, CRYBG1, CRYBG3, CRYGD, CRYM, CSF1R, CSF2RA, CSF2RB, CSF3R, CSK, CSNK1E, CSNK2A1, CSRP1, CST3, CST7, CSTA, CSTB, CTCF, CTDSPL, CTNNBL1, CTR9, CTSB, CTSC, CTSD, CTSF, CTSH, CTSS, CTSW, CTSZ, CTTNBP2NL, CUEDC1, CUL5, CUTA, CUTC, CUX1, CUX2, CX3CR1, CXCL16, CXCR3, CXCR4, CXXC5, CYB561A3, CYB5R3, CYBA, CYBB, CYFIP2, CYP46A1, CYRIB, CYSLTR1, CYTH4, CYTL1, CYYR1, DAAM1, DAB2, DACH1, DAD1, DAPK1, DAPK2, DAPP1, DBN1, DBNL, DCAF10, DCK, DCPS, DDAH2, DDB1, DDHD1, DDHD2, DDIT4, DDX1, DDX17, DDX24, DDX3X, DDX5, DDX6, DDX60L, DEDD2, DENND11, DENND1B, DENND6B, DEPTOR, DERL3, DHRS7, DHTKD1, DIPK1B, DLG1, DMAP1, DMTF1, DNAJA1, DNAJB6, DNAJB9, DNAJC1, DNAJC15, DNAJC3, DNAJC7, DNAJC9, DNASE1, DNASE1L3, DNASE2, DNM2, DNTT, DOCK1, DOK2, DOK5, DPM3, DPP7, DPPA4, DPYD, DPYSL2, DRAP1, DRD4, DSE, DSN1, DST, DSTN, DUSP1, DUSP14, DUSP2, DUSP23, DUSP5, DUT, DYNC1I2, DYNC2I1, DYNLT5, DYRK2, DZIP3, EAPP, EBPL, ECI2, EEF1A1, EEF1B2, EEF2, EFHC1, EFHD2, EGFL7, EGLN3, EGR1, EHBP1L1, EHD4, EIF1AY, EIF2S3, EIF3E, EIF3I, EIF3K, EIF4A2, EIF4A3, EIF4E, EIF4E2, EIF4G2, EIF5B, ELF1, ELF2, ELK3, ELMO1, EMB, EMC7, EMID1, EMILIN2, EML4, EMP3, ENDOV, ENHO, ENO1, ENPP1, ENTPD1, ENTPD4, ENTPD7, EPC1, EPC2, EPHA2, EPHB1, EPHB6, EPM2AIP1, ERBIN, ERCC1, EREG, ERG, ERGIC1, ERGIC2, ERLEC1, ERLN, ERMP1, ERN1, ERO1B, ERP29, ERV3-1, ESD, ESYT2, ETHE1, ETS1, ETS2, ETV6, EVA1B, EVI2A, EVI2B, EVL, EXOSC8, EXTL2, EZR, F13A1, F2R, FAABTP, FAM107B, FAM117A, FAM162A, FAM193A, FAM217B, FAM43A, FAM8A1, FBP1, FBXL3, FBXO22, FBXO7, FBXW9, FCER1A, FCER1G, FCGR2A, FCGR2B, FCGRT, FCHSD2, FCMR, FCN1, FDFT1, FDPS, FERMT3, FEZ2, FGD4, FGFR1OP2, FGL2, FGR, FHL1, FIP1L1, FIS1, FKBP1A, FKBP1B, FKBP2, FKBP4, FKBP5, FLNA, FLNB, FLT3, FMNL1, FMNL3, FNBP1, FNIP2, FOS, FOSB, FOXP1, FPR1, FRA10AC1, FRMD4B, FRYL, FSAF1, FSCN1, FTL, FUCA1, FUS, FUT7, FXR1, FXYD5, FYB1, FYN, FYTTD1, FZD3, GADD45B, GALNT3, GAPDH, GAPT, GAS6, GAS7, GATA1, GATA2, GBP1, GBP4, GCA, GCC2, GCLC, GCSAM, GDF11, GDI2, GFI1B, GGA2, GGNBP2, GGTA1, GIMAP2, GIMAP4, GIMAP6, GIMAP7, GLCCI1, GLIPR2, GLO1, GLRX, GLUL, GMFG, GMPR, GNA15, GNAI1, GNAI2, GNAQ, GNAS, GNB1, GNB2, GNG11, GNG5, GNG7, GNL2, GNL3, GNLY, GNPTAB, GPAA1, GPAT3, GPATCH11, GPATCH2L, GPBP1, GPM6B, GPR160, GPR183, GPRIN3, GPSM2, GPSM3, GPX1, GPX7, GRAMD1B, GRHPR, GRINA, GRN, GSE1, GSPT1, GSPT2, GSTA4, GSTM2, GSTP1, GTF2I, GTF2IRD2, GUCY1A1, GUCY1B1, GUK1, GYPC, GZMB, H1-0, H1-10, H1-3, H2AC25, H2AC6, H2AZ1, H2AZ2, H3-3B, H4C3, HACD1, HACD2, HACD4, HADH, HAGH, HAT1, HBB, HBD, HBP1, HCK, HCLS1, HCST, HDAC7, HDC, HDGFL3, HELZ, HEMGN, HEMK1, HENMT1, HERC1, HERPUD1, HEXB, HIGD1A, HIGD2A, HINT1, HIVEP3, HLA-A, HLA-B, HLA-C, HLA-DMA, HLA-DMB, HLA-DOB, HLA-DPA1, HLA-DPB1, HLA-DQA1, HLA-DQA2, HLA-DQB1, HLA-DRA, HLA-DRB1, HLA-DRB5, HLA-F, HLTF, HLX, HM13, HMG20B, HMGA1, HMGB1, HMGB2, HMGB3, HMGCS1, HMGN2, HNMT, HNRNPA0, HNRNPA1, HNRNPH1, HNRNPR, HNRNPU, HOPX, HOXA10, HOXA3, HOXA5, HOXA6, HOXA7, HOXA9, HP1BP3, HPCAL1, HPGD, HPGDS, HPS4, HS3ST1, HS3ST3B1, HSD17B11, HSDL2, HSH2D, HSP90AA1, HSP90AB1, HSP90B1, HSPA1A, HSPA5, HSPB1, HSPD1, HTR1F, HVCN1, HYOU1, IAH1, ICA1, ICAM3, ICE2, ID2, IDH2, IDH3A, IDO1, IDS, IER2, IER5, IFFO2, IFI30, IFI44L, IFI6, IFITM2, IFITM3, IFNAR1, IFNAR2, IFT20, IFT57, IGF1R, IGF2BP2, IGF2R, IGFBP3, IGFBP7, IGFLR1, IGLL1, IGSF10, IGSF6, IKZF1, IKZF2, IL10RA, IL13RA1, IL17RA, IL18R1, IL1B, IL32, IL3RA, IL6R, IL7R, ILF2, IMPDH1, IMPDH2, ING4, INKA1, INO80D, INPP4A, INTS6, IP6K2, IQGAP1, IQGAP2, IQSEC1, IRF1, IRF2BP2, IRF2BPL, IRF4, IRF7, IRF8, ISCU, ISG15, ISYNA1, ITCH, ITGA4, ITGAL, ITGAX, ITGB2, ITM2A, ITM2B, ITM2C, ITPR1, ITPR2, IVD, JAK1, JAK3, JAML, JCHAIN, JPT1, JTB, JUNB, JUP, KANSL1, KAT6B, KATNA1, KCNC3, KCNK10, KCNK17, KCNK6, KCTD12, KCTD5, KCTD9, KDELR2, KDM1A, KDM1B, KDM5B, KIF16B, KIF20B, KIF5B, KIF9, KIFAP3, KIRREL3, KIT, KLF1, KLF10, KLF2, KLF3, KLF4, KLF6, KLHDC2, KLHL24, KMT2A, KMT2B, KMT2E, KMT5B, KPNA4, KPNB1, KPTN, KRR1, KRT10, KRT18, KRT5, KTN1, LACC1, LACTB, LAIR1, LAMP1, LAMP5, LAMTOR2, LAMTOR4, LAMTOR5, LAPTM4B, LAPTM5, LAT2, LCP1, LCP2, LDAF1, LDHB, LEMD3, LEPROT, LETMD1, LFNG, LGALS1, LGALS2, LGALS3, LGALS9, LGMN, LHFPL2, LILRA1, LILRA2, LILRA4, LILRB1, LILRB3, LILRB4, LIMA1, LIMD1, LIMD2, LIMS1, LMAN1, LMNA, LMO2, LMO4, LPCAT2, LPIN1, LPIN2, LRBA, LRIF1, LRP1, LRRC25, LRRC26, LRRC28, LRRC36, LRRC38, LRRC75A, LRRFIP2, LRRK2, LSM14A, LSM2, LSM6, LSP1, LST1, LTA4H, LTB, LTBP3, LTK, LUC7L, LUC7L3, LXN, LY6E, LY86, LY9, LYL1, LYN, LYRM4, LYSMD2, LYST, LYZ, LZTFL1, M6PR, MACF1, MACO1, MAF, MAFG, MAGED1, MAGED2, MAGEH1, MAGT1, MAML2, MAML3, MAN1A1, MAN1A2, MANF, MAP1A, MAP2K6, MAP3K2, MAP3K20, MAP4K4, MAP7, MAP7D3, MAPK1IP1L, MAPKAPK2, MARCHF1, MARCHF2, MARCHF6, MARCHF7, MARCHF9, MARCKS, MARCKSL1, MAST4, MATK, MAZ, MBD4, MBOAT7, MCC, MCL1, MCOLN2, MCRIP1, MCUR1, MDFIC, MDK, MDM2, MDM4, MDN1, MED12L, MED13L, MED17, MED21, MED28, MEF2C, MEF2D, MEGF9, MEIS1, MEMO1, MEST, METRNL, MEX3B, MFSD12, MGAT4A, MGLL, MGMT, MGST1, MIA3, MIDEAS, MIER1, MIF, MIF4GD, MIIP, MILR1, MINPP1, MKLN1, MKNK2, MLC1, MLEC, MLH3, MLLT3, MME, MMP28, MMRN1, MN1, MNAT1, MNDA, MOB1A, MOB1B, MPEG1, MPHOSPH8, MPP1, MPRIP, MR1, MRPL16, MRPL18, MRPL36, MRPL42, MRPS31, MRPS6, MS4A2, MS4A3, MS4A6A, MS4A7, MSI2, MSL2, MSL3, MSN, MSRB3, MT-CO1, MT-CO3, MT-CYB, MT-ND2, MT-ND3, MT-ND4L, MT-ND6, MT2A, MTERF2, MTHFD2, MTMR1, MTMR11, MTPN, MTR, MTRFR, MTURN, MVP, MX1, MXD4, MYB, MYBL2, MYC, MYCN, MYCT1, MYDGF, MYH10, MYL12A, MYL6, MYL6B, MYLK, MYO1E, MYO1F, MYO9A, MZB1, MZT2A, N4BP2, N4BP2L1, N4BP2L2, NAA38, NAA60, NAA80, NAAA, NACA, NADK, NAIP, NAP1L1, NAP1L4, NARF, NASP, NAV1, NBEA, NCALD, NCF2, NCF4, NCLN, NCOA4, NCOA7, NDRG1, NDRG2, NDUFA9, NDUFC2, NEDD1, NEGR1, NENF, NET1, NF1, NFAT5, NFATC2, NFATC2IP, NFE2, NFIA, NFIL3, NFIX, NFKBIA, NFX1, NGLY1, NHERF1, NHP2, NHSL2, NIBAN1, NIBAN3, NIN, NINJ1, NIPA2, NKAIN2, NKG7, NKTR, NLK, NLRP7, NME4, NMT1, NOB1, NOL4L, NONO, NOP53, NOP56, NOPCHAP1, NOTCH2, NOTCH4, NPC1, NPC2, NPDC1, NPM1, NPR3, NPTX2, NR1D2, NR3C1, NRDC, NRGN, NRIP1, NRP1, NSA2, NSD3, NSMAF, NSMCE1, NSRP1, NT5C3A, NT5M, NTAN1, NUBPL, NUCB1, NUCB2, NUCKS1, NUDCD3, NUDT1, NUDT17, NUDT21, NUDT22, NUDT3, NUDT8, NUFIP2, NUMA1, NUP160, NUP214, NUP62, NUS1, NXT1, NYNRIN, OAS1, OAZ1, OCIAD2, ODC1, ODF2L, OFD1, OGA, OGFRL1, OGT, OLA1, OPN3, ORAI2, ORMDL1, OSBPL3, OSBPL9, OSCAR, OST4, OSTC, OTULINL, OXA1L, P2RX1, P2RY13, P2RY14, P3H2, P4HB, PABPC4, PACSIN1, PADI4, PAFAH1B3, PAFAH2, PAG1, PAICS, PAIP1, PAK1, PALLD, PARK7, PARP1, PARP10, PARP14, PARVB, PAWR, PAXX, PBX1, PBX3, PBXIP1, PCDH9, PCM1, PCMTD1, PCNP, PCNX4, PDCD4, PDCD7, PDE7A, PDIA3, PDIA4, PDIA6, PDS5B, PDZD8, PEA15, PECAM1, PFKFB2, PFN1, PGAP1, PGM2L1, PHACTR1, PHACTR4, PHB1, PHB2, PHC3, PHEX, PHF1, PHF14, PHF3, PHF8, PHIP, PHKB, PHYHD1, PI4KA, PICALM, PID1, PIGM, PIK3AP1, PIK3CB, PIK3CD, PIK3CG, PILRA, PIM2, PIM3, PIN4, PITPNB, PKD2, PKIB, PKIG, PKM, PLAAT3, PLAAT4, PLAC8, PLAGL1, PLAUR, PLBD1, PLCB1, PLCB2, PLCD1, PLD4, PLEK, PLEKHA3, PLEKHA5, PLEKHM3, PLEKHO1, PLIN3, PLP2, PLSCR1, PLXDC2, PLXNA4, PM20D2, PMAIP1, PMEPA1, PNISR, PNN, PNOC, PNPLA2, PNRC1, POGZ, POLB, POLR1F, POLR1H, POLR2A, POR, POU2F2, PPA1, PPARA, PPCDC, PPDPF, PPIA, PPIB, PPM1B, PPM1G, PPM1J, PPM1K, PPM1M, PPP1R10, PPP1R12A, PPP1R14A, PPP1R14B, PPP1R15A, PPP1R18, PPP1R2, PPP2R5A, PPP2R5C, PPP4R2, PPP4R3B, PPT1, PRAM1, PRCP, PRDX1, PRDX2, PRDX5, PRDX6, PRELID1, PRKACB, PRKCB, PRKCQ, PRKG2, PRKRA, PRMT2, PRMT2IP, PRMT7, PROC, PROM1, PRPF8, PRR5, PRSS2, PRSS57, PRXL2A, PSAP, PSENEN, PSIP1, PSMA4, PSMB10, PSMB8, PSMB9, PSME1, PSME2, PSTPIP1, PTAFR, PTBP3, PTCRA, PTGDS, PTGER4, PTK2, PTMA, PTMS, PTPN12, PTPRC, PTPRE, PTPRS, PUM1, PYCARD, QDPR, QPRT, RAB11A, RAB11FIP1, RAB13, RAB29, RAB31, RAB32, RAB37, RAB3IP, RAB7A, RAB7B, RABAC1, RABGAP1L, RAC1, RAC2, RACK1, RAD21, RALBP1, RALGPS2, RANBP2, RAP1A, RAP1GDS1, RASAL3, RASD1, RASGRP2, RASSF2, RASSF4, RB1CC1, RBBP4, RBBP6, RBM17, RBM25, RBM26, RBM28, RBM3, RBM39, RBM4, RBM4B, RBM5, RBM6, RBMX, RBPJ, RBPMS, RBX1, RCSD1, RDH11, REC8, REPIN1, RERE, RETN, RETREG1, RFC1, RFLNB, RGCC, RGS10, RGS2, RHBDF2, RHEX, RHOB, RHOC, RHOF, RHOG, RHOH, RHOU, RIF1, RIMKLB, RIN3, RIOX2, RIPOR1, RITA1, RNASE2, RNASE6, RNASEH2B, RNASET2, RNF11, RNF141, RNF144A, RNF149, RNF217, RNF220, RNF24, RNF5, RNH1, RO60, ROCK1, ROMO1, RPAIN, RPAP2, RPL10, RPL10A, RPL11, RPL12, RPL13, RPL14, RPL15, RPL18, RPL18A, RPL19, RPL22, RPL22L1, RPL24, RPL26, RPL29, RPL3, RPL30, RPL31, RPL32, RPL34, RPL35A, RPL36, RPL36A, RPL37, RPL37A, RPL38, RPL39, RPL5, RPL6, RPL7, RPL7A, RPL7L1, RPL8, RPL9, RPLP0, RPLP1, RPN1, RPN2, RPP25, RPS10, RPS12, RPS14, RPS15, RPS15A, RPS18, RPS19, RPS2, RPS21, RPS23, RPS24, RPS25, RPS27A, RPS28, RPS3, RPS3A, RPS4X, RPS4Y1, RPS5, RPS6, RPS6KA2, RPS6KA4, RPS6KA5, RPS7, RPS8, RPS9, RPSA, RRBP1, RSBN1L, RSF1, RSL1D1, RSL24D1, RSRP1, RTN1, RTN3, RUBCN, RUBCNL, RUFY3, RUNX1, RUNX2, RUNX3, RXFP1, RYBP, RYK, S100A10, S100A11, S100A12, S100A4, S100A6, S100A8, S100A9, S100B, SAFB, SAFB2, SAMHD1, SAP18, SAP30BP, SAT1, SATB1, SBNO1, SCAF11, SCAI, SCAMP4, SCAMP5, SCARB1, SCARB2, SCCPDH, SCHIP1, SCIMP, SCN3A, SCN9A, SCT, SCYL3, SDCCAG8, SDF2L1, SDHAF3, SDK2, SEC11A, SEC11C, SEC13, SEC23A, SEC31A, SEC61A1, SEC61B, SEC61G, SEC62, SEC63, SEL1L3, SELENOF, SELENOH, SELENOS, SELENOW, SELL, SELPLG, SEM1, SEMA3C, SENP7, SEPTIN1, SEPTIN11, SEPTIN6, SEPTIN7, SEPTIN9, SERINC1, SERPINA1, SERPINB1, SERPINB6, SERPINB9, SERPINE2, SERPINF1, SERTAD2, SET, SETBP1, SF1, SFSWAP, SFT2D1, SFT2D2, SH2D3C, SH3BGRL3, SH3BP2, SHD, SHPRH, SHTN1, SIDT1, SIGLEC6, SINHCAF, SIRPA, SIRPB1, SIT1, SIVA1, SKAP2, SLA2, SLAMF7, SLAMF8, SLC12A2, SLC12A9, SLC15A4, SLC1A5, SLC20A1, SLC24A4, SLC25A29, SLC25A36, SLC25A5, SLC25A6, SLC27A2, SLC29A3, SLC2A1, SLC2A4RG, SLC2A5, SLC31A2, SLC35F3, SLC35H1, SLC38A1, SLC38A2, SLC39A3, SLC39A6, SLC39A8, SLC3A2, SLC40A1, SLC44A2, SLC45A3, SLC46A3, SLC5A3, SLC60A2, SLC7A11, SLC7A5, SLC8A1, SLC9A9, SMAD1, SMAD4, SMAP2, SMARCA5, SMARCAD1, SMARCB1, SMARCC1, SMARCC2, SMARCD1, SMARCE1, SMC3, SMC4, SMC6, SMCO4, SMIM14, SMIM24, SMIM3, SMIM5, SMPD3, SMS, SNCA, SND1, SNRNP200, SNRNP25, SNRPD2, SNRPN, SNX18, SNX3, SNX5, SNX9, SOCS2, SOD1, SOD2, SORL1, SOS1, SOX12, SOX4, SP110, SP3, SPAG7, SPATS2, SPATS2L, SPCS1, SPCS2, SPCS3, SPECC1, SPI1, SPIB, SPINK2, SPN, SPNS3, SPON1, SQLE, SRGN, SRI, SRP14, SRP19, SRPRA, SRRM2, SRSF11, SRSF5, SRSF6, SSBP2, SSBP4, SSR3, SSR4, ST13, ST14, ST3GAL1, ST3GAL2, ST3GAL4, ST6GALNAC4, ST8SIA6, STAG2, STAM, STAMBPL1, STARD10, STARD9, STAT1, STAT5A, STING1, STK17A, STK17B, STMN1, STMN3, STMP1, STN1, STRBP, STT3A, STT3B, STX18, STX7, SUB1, SUDS3, SULF2, SULT1C4, SUMO2, SUN2, SUPT5H, SUSD1, SVIP, SWAP70, SYF2, SYK, SYNE1, SYNGR2, SYNRG, SYPL1, SYS1, TAB2, TACC1, TACSTD2, TAF1D, TAF7, TAF9, TAGLN2, TAL1, TALDO1, TAMALIN, TAP1, TAP2, TAPBP, TARBP1, TATDN3, TAX1BP3, TBC1D10C, TBC1D14, TBC1D4, TBCC, TBCK, TBL1X, TBL1XR1, TCEA2, TCEAL4, TCEAL9, TCF3, TCF4, TCF7L2, TCP1, TCP11L2, TENT5A, TEP1, TERF1, TERF2IP, TESPA1, TEX2, TFDP2, TFPI, TFPT, TFR2, TFRC, TGFBI, TGFBR2, THBD, THEM4, THEMIS2, THRA, TIFAB, TIMP1, TIMP2, TIPE2, TKT, TLE5, TLR10, TLR2, TLR7, TM7SF2, TM7SF3, TM9SF2, TM9SF3, TMBIM6, TMCO1, TMED10, TMED2, TMED9, TMEM106B, TMEM109, TMEM134, TMEM141, TMEM14A, TMEM154, TMEM179B, TMEM238, TMEM258, TMEM268, TMEM38B, TMEM50A, TMEM53, TMEM59, TMEM63A, TMEM8B, TMEM91, TMF1, TMIGD2, TMSB10, TMSB4X, TMX3, TNFAIP2, TNFRSF17, TNFRSF18, TNFRSF1B, TNFRSF21, TNFRSF4, TNFSF10, TNFSF13B, TNFSF4, TNIK, TNNI2, TNPO1, TNRC6B, TNRC6C, TOB1, TOP2B, TOR1AIP1, TOX, TOX4, TP53I11, TP53I13, TP53INP1, TPGS1, TPGS2, TPI1, TPM1, TPM2, TPM3, TPMT, TPR, TPSAB1, TPSB2, TPST2, TRABD, TRAF3IP3, TRAF4, TRAF5, TRAM1, TRANK1, TRAPPC4, TRDMT1, TRERF1, TRIB2, TRIM22, TRIM24, TRIM28, TRIM44, TRIM56, TRIM58, TRMT112, TRPM2, TRPS1, TSC22D1, TSC22D3, TSPAN13, TSPAN2, TSPAN3, TSPAN33, TSPO, TSPYL2, TSPYL4, TSR2, TSTD1, TTC14, TTC3, TUBA1A, TUBB, TUBB6, TUG1, TULP4, TUSC2, TUT4, TXN, TXNIP, TYMP, TYMS, TYROBP, U2SURP, UBA3, UBA7, UBAP2L, UBB, UBC, UBE2D2, UBE2E1, UBE2E3, UBE2J1, UBE3A, UBLCP1, UBTF, UBXN4, UCP2, UFC1, UGCG, ULK1, UNC119, UNC93B1, UPF2, UPF3A, UPK3A, UQCRH, UROD, USF2, USP11, USP24, USP33, USP47, USP9Y, UXT, VAC14, VAMP2, VAMP8, VAPA, VASH1, VASP, VAT1, VAV3, VCAN, VDAC1, VEGFB, VEZF1, VEZT, VIM, VIPR2, VOPP1, VPREB1, VPS13C, VPS35, VPS36, VPS37A, VSIR, WAS, WASF2, WBP11, WBP1L, WDFY2, WDFY4, WDPCP, WDR82, XAF1, XBP1, XCR1, YBX1, YBX3, YIF1A, YPEL1, YPEL3, YPEL5, YTHDC1, YWHAB, YWHAQ, YWHAZ, YY1, ZBED3, ZBTB16, ZBTB20, ZBTB33, ZBTB8A, ZC3H13, ZC3H6, ZC3H8, ZCCHC17, ZDHHC17, ZDHHC21, ZDHHC24, ZDHHC4, ZEB1, ZEB2, ZFAND1, ZFAND5, ZFAT, ZFP36, ZFP36L1, ZFP36L2, ZFP90, ZFYVE27, ZKSCAN1, ZMAT1, ZMIZ1, ZMYM2, ZMYND8, ZNF138, ZNF207, ZNF22, ZNF24, ZNF280D, ZNF292, ZNF326, ZNF333, ZNF33B, ZNF346, ZNF366, ZNF37A, ZNF385A, ZNF385D, ZNF395, ZNF428, ZNF43, ZNF445, ZNF493, ZNF521, ZNF609, ZNF638, ZNF639, ZNF644, ZNF677, ZNF678, ZNF706, ZNF708, ZNF738, ZNF793, ZNF827, ZNF91, ZNRF1, ZNRF2, ZRANB2, ZSCAN18, ZSCAN30, ZYG11B, ZYX
